Paper: PMC5386667
Source: Rummagene, which extracts columns of genes from supplementary tables. Genes are given as human symbols even where the study used another organism, and not in the table's order.

Column: oncotarget-08-19039.nxml--UCSC_RefGene_Group
Caption: Among the 48**2**  Candidate genomic regions identified by genome-wide DNA methylation analysispCRCYP4X1PAMHSD17B4BVESRAB32TM7SF2PRKXRBBP7
Genes (8): TM7SF2 HSD17B4 CYP4X1 PAM PRKX RBBP7 POPDC1 RAB32
